Paper: PMC8379183 (part 5 of 7)
Source: Rummagene, which extracts columns of genes from supplementary tables. Genes are given as human symbols even where the study used another organism, and not in the table's order.

Column: 41467_2021_25326_MOESM8_ESM.xlsx-a_selected_peaks-Unnamed_14; 41467_2021_25326_MOESM8_ESM.xlsx-a_selected_peaks-Unnamed_15
Caption: next analyzed the SALL4-HDAC2 target genes that were downregulated upon SALL4 loss (Supplementary Fig. 1**5**)  Supplementary Data 5
Genes (6): TYR, DCT, FOXC1, MITF, FZD1, CTNNB1

Column: 41467_2021_25326_MOESM8_ESM.xlsx-b_CiIIder_output-Unnamed_1
Caption: next analyzed the SALL4-HDAC2 target genes that were downregulated upon SALL4 loss (Supplementary Fig. 1**5**)  Supplementary Data 5
Genes (378): MEF2B, HEY1, SOX7, NHLH1, FOXC2, TBX1, IRX2, MSX1, BCL6B, CEBPE, SCRT1, GSC, HOXB2, SRY, NR3C2, POU3F3, DLX1, ZSCAN16, TFEB, GRHL1, HOXA10, MNX1, GMEB2, IRF3, DBP, TFAP2B, POU6F2, ZBTB49, VDR, TFE3, CEBPD, PRDM4, ETS1, ZNF524, PITX3, MNT, GATA4, RORA, NR2F1, FOXO3, ZIC4, NR2C2, FOXO4, NR2F6, SP4, EMX1, PAX6, MLX, SOX2, TFEC, PRRX1, PAX3, EGR2, EGR3, HEY2, NRF1, PAX9, LBX2, SPIB, TCF7L1, CEBPG, YY1, NOTO, ONECUT3, BHLHE40, HOXC11, EHF, HSFY2, E2F1, NFE2, DUXA, PAX4, LMX1B, ALX4, ETV5, CREB3L1, RAX2, CEBPB, HOXB3, TBR1, HOXD8, ISX, SP3, EVX1, LHX6, MSX2, ZBTB18, FOXI1, GBX1, ZBTB7C, HIC2, NFIX, TBX5, BHLHA15, GATA5, TCF4, GSC2, ZKSCAN3, E2F8, PKNOX1, TEAD4, ONECUT2, NKX2-8, PKNOX2, TEAD3, HMX3, THRA, YY2, TBX21, POU5F1B, IRF4, RFX4, DLX5, RFX2, GATA3, HNF4A, EGR4, OTX1, HOXA2, E2F3, HES5, HSF1, DLX6, VENTX, VAX1, LHX2, TEAD1, NKX6-2, HSF2, TFAP2C, MIXL1, GLIS3, BARHL2, HOXD13, POU3F4, ESRRA, ISL2, TBX15, NKX6-1, ATF7, ZNF713, POU2F1, TGIF2LX, HOXA1, LEF1, POU2F2, ZBTB7B, MYF6, ETV4, TEF, BMAL1, MEF2D, ETV3, HNF1B, SOX9, HSF4, ZNF740, ESR1, MSC, POU1F1, MAX, BHLHE23, ONECUT1, FOXJ2, SHOX, NEUROG2, PHOX2B, IRF5, RXRB, GBX2, RAX, NR3C1, EOMES, SOX18, FLI1, NFIA, CREB3, CENPB, NFAT5, PDX1, LHX9, SRF, BARX1, TGIF1, BHLHE22, MAFG, USF1, MEIS2, GLIS1, MEIS1, DLX3, UNCX, ESRRB, NFKB2, ZIC3, KLF16, HOXC13, FOXO1, MEOX2, FIGLA, FOXC1, HOXB13, ZNF784, HMBOX1, NEUROD2, TBX19, DPRX, XBP1, IRF7, DLX4, CUX1, ERG, CUX2, VAX2, PAX2, SCRT2, ZBTB7A, JDP2, KLF13, TP63, PROP1, AR, FOXP3, SOX21, HMX1, SMAD3, POU4F2, GCM2, ZNF75A, MEIS3, ESX1, TBXT, HOXC10, IRX5, RHOXF1, FOXJ3, FOXK1, HOMEZ, SNAI2, EVX2, SP8, ZSCAN4, BSX, SPI1, ZNF143, EN2, ETV1, FOXB1, DLX2, POU4F3, EMX2, FEV, NKX3-1, SOX14, BHLHE41, SPIC, TCF3, IRF8, NKX3-2, FOXG1, ELF1, DMBX1, POU2F3, ETV2, ELF4, MTF1, ESRRG, TFAP4, RARA, HESX1, EBF1, GLI2, E2F7, SOX4, ETV6, NKX2-3, LMX1A, NFIB, VSX2, SPDEF, HES7, ELF3, SP1, HOXD12, POU4F1, ZNF282, ALX3, SOX15, SOX10, GABPA, HOXC12, ZIC1, TGIF2, PRRX2, SOX8, CLOCK, CDX2, GSX2, SREBF2, PAX1, OLIG3, OTX2, E2F4, CTCF, RXRA, ZBED1, NFIL3, MYBL1, GSX1, ELK1, FOXD3, NFATC1, HOXA13, KLF14, PRDM1, ELK3, PHOX2A, TFAP2A, ZNF410, ELF5, HOXB5, EGR1, CDX1, MAFK, FOXL1, RXRG, IRF9, MAFF, THRB, HNF1A, RUNX2, PAX7, ZNF232, MEF2A, MYBL2, RARB, OLIG2, POU3F1, PAX5, NR4A2, ATF4, BATF3, MESP1, EN1, OLIG1, HLF, POU3F2, RFX3, GCM1, FOXO6, HOXD11, ELK4, TFCP2, MLXIPL, NFKB1, NRL, NR2E1, ERF, TBX20, GLIS2, ID4, RFX5, MGA, HMX2, RARG, TBX4, RUNX3, SHOX2, PITX1, VSX1, ARX, FOXD2, DRGX, MEOX1, PROX1, E2F2, CPEB1, TBX2

Column: 41467_2021_25326_MOESM8_ESM.xlsx-c_CiIIder_output_filtered-CiIIder_Output_from_b_filtered_for_high_Sicnificance_Score_p_0_05
Caption: next analyzed the SALL4-HDAC2 target genes that were downregulated upon SALL4 loss (Supplementary Fig. 1**5**)  Supplementary Data 5
Genes (25): TFCP2, EN1, VENTX, TP63, LBX2, MSX2, MEIS2, ESRRB, CUX2, ISX, NFATC1, GRHL1, ZIC1, E2F1, LHX2, PRDM4, DPRX, TFAP2A, SOX8, MAFK, NR2E1, GSX2, ATF4, PRDM1, ESRRA

Column: 41467_2021_25326_MOESM9_ESM.xlsx-SALL4_unique_peaks-Unnamed_14
Caption: the two HDAC2 antibodies, respectively, but no 3 of 4 shared peaks (Supplementary Data **6**)  Supplementary Data 6
Genes (2053): CCNG1, B3GALT1, TEAD1, OPHN1, SLC7A14, FRMD6, RARS1, HLCS, EOMES, MYOZ2, PGRMC2, ZFYVE28, DET1, MAP4K3, CNGB3, FAM241A, AKAP7, SCAPER, ARHGAP29, IMPA1, CDK5RAP2, SLC35G1, NTAQ1, ARL4A, SULT1C4, TLNRD1, CMSS1, OSBPL3, NMBR, AGO3, SYTL5, MSRB2, PPP1CC, SYNPO2, ACTR3, VAMP4, C4orf54, LINGO2, STXBP1, TEK, PBRM1, MAP9, MDFIC, PDE11A, CD55, IL18, MAP4K4, TGFBR2, RPS29, LBR, CDH8, CPAP, FIGN, CD28, GABRR2, SLC38A11, NRK, LPL, FILIP1L, ITGB3BP, TSEN15, TET2, TMEM185A, NKX2-6, EPM2A, BCL2L11, RAB27B, HS3ST4, SUSD5, H2AJ, GPAT3, PDE5A, FAM13A, INO80D, ATP6V0D2, POT1, USP24, PRPS2, TENT5A, ZZZ3, AK5, GPATCH8, RGS6, COL14A1, RAF1, USP48, PPP1R12B, MTNR1B, ABHD12B, RPE, DMAC1, RAP2B, MEGF10, CHAMP1, SP4, COL19A1, S100A10, KCNK15, SH3KBP1, LAMB1, PLEKHG1, TAOK3, PCDH15, ASCL4, MICU1, WIPI1, CD109, TTLL11, LGI1, SPATS2L, SLC6A15, DAB1, DTNB, HAPLN1, TNNT2, DYNAP, PLEKHS1, SYT10, CARMIL1, ANTXR1, MAGEB17, GLI3, TMEM17, RABGAP1L, RALYL, CUX1, INTU, NUDT6, GPRC5A, XPO4, PADI4, ZNF804A, CAV2, MITF, NOL11, PRPF40A, PRKAB2, AGAP1, ERG, TMEM215, CHD7, CBLB, CNKSR3, PIGK, MAD2L1, LAMB4, COL1A2, CPEB3, GTF2H5, ACTC1, TMC1, MET, GRIN2A, CCNY, SWT1, DPT, CCN5, BCAR3, USP13, SLC49A4, CHST14, SH3GLB1, LARS2, CR2, TMEM167B, ATG4B, DUSP14, TMED8, EGR2, NDUFB4, PTN, EIF2S1, C4orf33, RGS4, NEIL3, LHFPL6, TNFAIP3, TMEM140, RC3H1, CTNNA3, STMN2, NSUN3, TRPA1, IQCM, DPYSL3, GARIN2, VGLL3, STARD13, ZSWIM6, CIMIP6, SLC24A2, MEIS2, CIT, RPA1, CXCL1, PEG10, GPR37, ETNK1, DLG2, OSR1, TMTC1, CABCOCO1, WWP1, FMN1, MARCHF4, CDIN1, ITGA4, LRCH1, TNIK, ARSJ, UBB, GLRA3, LRFN5, ADAM28, ID2, BOC, IL1R2, RPS10, L3MBTL4, HPS3, SLC30A6, FEM1B, ZNF385D, CORO1C, IZUMO1R, CDH2, DAAM1, CLDN14, CRISPLD1, GOLIM4, ZBTB17, C17orf67, RGPD1, ANKRD28, CENPK, KITLG, ALCAM, ABCC4, GNAQ, GADL1, FERD3L, SLC16A12, ARRB1, PCMT1, RBBP5, MATN2, CRB1, CDH11, KIAA2013, ADCY1, MAP4K5, DSC3, TSPYL5, GSDMC, MTUS2, AFF2, ACKR1, LSM11, PLD4, CAMK4, DYRK2, CRACD, ARHGEF28, NIBAN1, TMEM178A, KANK1, LRRC40, LDLRAD4, DIP2B, HSF2, SRBD1, EXPH5, PSKH2, SOX6, XKR4, MBNL2, MREG, HPS5, NEXN, FTO, SKIC8, METAP1D, ADAMTS5, MAP4, SPATA31D1, C5orf46, AVPR1A, GDAP1, TBC1D31, PTPRQ, RPS6KC1, BANK1, CXCR4, VGLL4, HTRA1, GAPVD1, PPARGC1A, C1orf105, SLC9C2, ITPR2, SAT1, FAM50B, VIP, ZNF326, POPDC3, NR6A1, APPBP2, LMNTD1, SMIM20, ARK2C, BICD1, ACOT12, PCLO, NEDD9, TLR1, FARSB, KCNH7, PARM1, ARHGEF3, PYM1, NEDD4, EDEM3, AGR3, SNTN, HNMT, GLIS3, RAB2A, PRTG, PPP2R2B, NPY2R, WDR70, NEK10, PRP4K, EDNRB, GNRH1, ATE1, TIAM1, CLINT1, HTR2A, LRRN3, TLL1, REL, BNIP3L, IL17RD, MYO18B, GRB14, DCAF8L2, ALDH7A1, COLGALT2, FAM124B, ATP6V1D, SPATA16, RNF217, KAT2B, ATL1, GDNF, RAD1, LRRIQ1, SLITRK6, CACHD1, POPDC1, SYT4, KIF14, THBS2, MZT1, LRTM2, FNIP1, LRRTM4, SYBU, FYB1, OR6C6, XKR9, ZFYVE1, HUS1B, IRF4, TCF12, BNC2, TRHR, FTMT, PIK3CB, BRIP1, RBM33, RAB23, ADO, NTMT2, HPCAL1, HMHB1, PFDN4, LPP, LRATD2, MFAP3L, GRAMD2B, NREP, KCNA5, SLCO5A1, EMSY, RHBDD1, ALG10, BABAM1, NENF, FOXC1, TAB2, SLC25A26, TMEM67, MDGA2, RPL7, ADAMTS16, CDKN3, COL8A1, TRIM55, PCDH7, BSPRY, SHISA2, TFG, CPS1, THAP12, UBXN2B, CSMD3, RSU1, DTWD1, FTCDNL1, APBA1, NRXN3, RIOX2, SNX16, ACO1, GNAT3, PLPP1, TEX14, QRFPR, ASTE1, ADAM29, ATP8B4, STK39, RHOBTB1, SOWAHC, SPAAR, NCKAP5, PRKCE, ATP2C1, DYNC2H1, C6, NEK1, PBX3, SGK1, TRIL, KCNV1, VCL, SRFBP1, ITGA6, FAM228A, SLC4A7, RGL1, TMED10, TANK, SUGCT, ANP32B, LOC400499, ADCY8, CEPT1, SCFD2, MAPK6, RAI14, JCAD, ERBB4, MAGI1, MRPS30, EFNA5, GRB2, GALNT2, MCHR2, HFM1, WWTR1, ACTL6A, CNKSR2, RSPO3, ANKFY1, NAA35, GRID2, USP32, SERPINI1, DAZL, TEX9, FBXO32, GCC2, STAT4, SPTBN1, RAP2A, TTL, BCL9, MYBL1, FCGR2A, BBS2, NUDT12, URI1, AFF3, FBXO38, AASS, APP, SHTN1, CTLA4, NHLRC1, RB1CC1, ME3, DCLK3, SLC38A9, SMC5, XYLB, ASF1A, HNF4G, KLF9, DUSP10, TGFB2, UAP1, TINAGL1, NECAB1, ETAA1, CMTM8, WASL, FOXQ1, RPS6KA3, ABLIM1, PGM1, NME1-NME2, DENND2A, OTP, YWHAE, MSTN, PTPRJ, RCAN2, PIGA, PUM3, HPGD, GCNT1, TMEM200C, FMR1NB, PHAF1, CLIP1, SGMS1, CCDC171, NTM, KRIT1, HS3ST5, NLRP10, RCL1, NCOA2, ATRNL1, FAF1, TANC1, PON1, TLX3, MED27, DAPL1, BET1, CGN, EPHA7, ADAMTS9, TCIM, TARS3, CUBN, EN2, NSUN7, KDM2A, NKAIN3, AGMO, CYTIP, CCDC12, LAMA1, PI15, SLC25A28, TYMS, CRP, STRAP, GPR149, RANBP17, MORC3, SEPTIN11, ACTL7B, VWC2L, STK3, DMBT1, TMEM135, CFAP251, NLGN1, LPXN, NEDD4L, DPH6, DCT, PRSS23, CCNF, CDKN2B, SLC3A1, TAF1B, ADGRF5, SORL1, AMPH, MTMR2, SMYD3, RGS5, DGKB, ANGPT1, CAMK2D, MMADHC, KRTAP2-3, NFIB, ITGB5, ZCCHC2, ROR1, TMEM184C, MICAL3, ADAM23, LGALS3BP, LYPD5, CCDC192, DCC, MPZL1, ARMC9, FHIP2A, KRTAP2-2, BTRC, NANOS1, SOSTDC1, GAB4, C17orf75, SKA2, ATP2B4, TRIM9, AFG2A, TSPYL6, USP25, MGST2, TSHR, GPBP1, NEMP2, RNF121, METAP1, RHOT1, EPB41L3, MCHR1, TMEM87B, EGLN3, BCAS3, MTMR4, NOS1AP, NUP54, PRRX1, DOCK4, RBPJ, WDR72, KIF13B, TOP2B, LRRK2, NFATC2, KCNJ16, MAPRE3, LHX8, C9orf85, IFI44, RUNX2, NRSN1, ENPP3, EYA3, FBXL4, DOCK5, CWC22, PRICKLE2, PRDM14, TYRP1, PDGFD, DCAF4L2, PLEKHG7, CDKAL1, CHSY3, HDX, SH2D1B, SEPTIN10, LHPP, DLD, ACTBL2, KLHL38, CNST, RWDD1, ADRA1B, SLC2A8, SPTLC3, MOCS2, SERINC5, PJVK, DHRS9, ALKAL1, AASDH, TLE1, GHR, PPIB, TMOD2, RNF175, PHACTR4, AP1S3, SP1, PDSS1, PAMR1, RAB3B, CFTR, MTRF1, THBS1, GPRIN3, UBE2U, GAP43, INSIG2, ISL1, DAB2, DCSTAMP, ZSWIM2, ROCK1, CTH, PACS1, MFHAS1, KLHL41, ZBTB20, DEPDC1B, CMAS, ABCB5, SCCPDH, ZC3H11D, MRPL13, CACNA1E, MNAT1, ABCA1, RP1, RAB28, IGF2BP2, KIT, ABHD6, SESN1, KBTBD7, RCN2, THSD7A, CCDC93, FAM3C, PTCHD4, PIK3C2A, TCTN1, PRELID2, EFEMP1, SLITRK2, SEMA6D, OR10AD1, PTEN, SEM1, ST6GALNAC2, PGPEP1L, NHEJ1, DEFB134, UBE2E3, CCDC71L, C1QL3, ZDHHC6, USP1, SNRNP48, CPED1, WIF1, N4BP1, E2F7, PRDM5, KCNV2, CCSER1, RRM1, ATG13, VIT, CELF2, HOMER3, CXCL6, FAM222B, KLHL32, IFT70B, GPR137B, MBNL1, MORF4L1, MKLN1, TXNRD1, CBR4, C6orf118, EFCAB5, SF3B5, BCL2L13, KRTAP21-3, AGPS, GAL, KIFAP3, FAP, PALM2AKAP2, SPC25, SLC4A10, CACNB4, CNIH3, STAM2, PPP1R2B, DCBLD2, TCF7L2, DMRTA1, ADAM9, GREM2, EXO1, ARID5B, SAMD5, SAMTOR, DUT, NSMCE2, BMPR1B, CFAP69, NRG3, MATCAP2, CHRM5, SSR3, SLC13A1, ENAH, SLC16A7, PTPRG, TOM1L1, DNAJB4, SETD9, CDC42SE2, LURAP1L, VDAC2, VRK2, KCNS2, MYO6, CGGBP1, UBE2G2, OMD, SLAIN1, E2F5, TMX3, CNR1, CDC7, SEC22A, CNTF, CEP68, RFTN2, ARHGAP26, PKP4, MAP1LC3C, MOXD1, TEX47, BCL2, ENOPH1, SGCD, HRNR, SERPINE3, COP1, DEPTOR, HEPACAM2, UGT2B10, TSLIG3B, SERPINB1, SLC8A1, KLF4, FIRRM, EFL1, LARP4B, CRIPTO3, SEMA3C, STAM, SPOCK1, RNLS, CDH6, RIPK2, ELF1, IGSF11, PAG1, SNTB1, GHSR, FAM217A, MTHFS, RETREG3, UBE2D3, PDGFRA, DLAT, NHSL1, RAPGEF2, CENPU, PCDH10, MINDY4, CILK1, RGS18, RNF169, STAG2, NEB, RAD18, LAYN, DTNBP1, CD36, LMBRD1, AAK1, CMTM7, B3GALT2, GPR150, DLX1, ATP5F1C, ZNF804B, FILIP1, GDAP2, MED9, ANKRD44, TRMT11, GRAMD1B, RCHY1, TMEM168, DSTYK, RAB2B, KCTD8, PPP2CB, ERP27, CNTN1, GPRC5B, USP6NL, XRCC5, ADORA2B, SLTM, AGPAT1, BCKDHB, SFRP2, SDHAF3, GAB2, SLC5A12, RFTN1, ABCA13, TBC1D9, TMEM178B, LRRC32, SLC17A6, RPA3, CALCRL, GALNT5, ASCC3, ATP1B1, TEX13D, ST6GALNAC3, MAPK14, GUCY1B1, TBR1, PAPSS2, RAD21, TM4SF1, HMGCR, PURG, KCNS3, VCF1, RETREG1, PECR, SLC34A2, CCN1, ANKS1A, GAS2L3, TGDS, MC3R, DST, FSCB, ST6GALNAC5, CD164, C1orf21, CCKAR, RASSF6, YAP1, THUMPD2, ALKBH3, LRRC55, ELK4, DIS3L2, CDADC1, OR6B3, DDI1, ZFP42, LMO7, PTPRD, SLITRK1, ADTRP, PHACTR1, CHAF1B, NPFFR2, AOPEP, EPHA3, MANEA, HELB, ERCC8, MAPK8, RNF182, KIF13A, RCAN1, CDC42EP3, KLHL4, ITGB1, MYO3B, HSD17B12, PMFBP1, PARVA, MPP4, PYGO1, TNFRSF11A, VAV3, MMP17, KCNJ3, TRIB2, GFPT1, EXOC6, CARD18, GLCCI1, LRRC70, SLC28A3, FCHSD2, MTMR10, FERMT2, DYRK1A, HINT1, EPS8, LEMD3, SRI, PARD3B, CACNB2, GRIK2, CCNL1, SLC39A11, SAMD4A, TJP1, EHBP1, PRR16, DMD, NPFFR1, KCNC2, ADGRL4, BMP6, XRN1, TMEM154, TET1, IQCF3, PTER, PPM1A, NCALD, OXGR1, BFSP1, PLK2, KCNU1, LMO1, TENM4, CCAR1, H2BC15, GKN1, ITGB2, HBS1L, TJP2, IL1RAP, GALNT3, SLC6A20, IL1RAPL2, ITSN1, CPM, MAP2K2, NKAIN2, SLC12A2, ATXN1, ZNF536, SUCLG2, SIAH1, CASS4, PAM, NUDCD1, DSP, IPO8, HNRNPD, PPP1R17, IGSF10, FLT1, NR5A2, OPN5, FARP2, PPP1R42, MEF2C, PAAF1, ORC4, ADAMTSL1, ECT2, TMEM131L, LIMS1, PTPRK, SEMA3D, CSTF2T, PRAG1, PRUNE2, SAMD9L, GPAM, FAM163A, TWIST1, MDFIC2, ZPLD1, NUP35, P2RX7, CHD1, CLIC5, TM4SF20, NFE2L3, RASGRP3, CLDN23, SH3GL2, FGFBP2, MYLK4, ATP2A2, PIAS1, LEKR1, ARHGAP31, ITGAM, TRAM1L1, GLT8D2, RALGPS2, PPP1R21, BEST3, ARHGEF12, C7orf33, DNM3, SLC30A10, OXSM, ANK3, TRIM2, CERT1, CECR2, PSD3, USH2A, SLCO4C1, MAB21L1, TRPS1, SPP2, BMP2K, DNAH5, SNX10, KRT27, CADM2, CDH9, SLC39A10, CIMIP1, PRPS1L1, C9orf57, DAAM2, ATP8B1, SLC10A2, MEF2A, MAP3K13, PTBP2, MSL2, RIMS1, CCN6, EXOC2, C19orf12, SH3YL1, TMEM171, NLN, RNF150, C1orf116, CTNNB1, BCAS1, KCNJ2, COL17A1, OR5K2, SNAI2, LY96, COMMD1, CHMP2B, AKIRIN2, HIVEP1, FRMD4B, ZIC4, CDK6, ACYP1, C12orf42, METTL13, TGFA, DGKI, COL11A1, HHAT, LHX2, LRR1, RBMS3, SMYD2, RYK, PCMTD1, RPRM, CLPB, BNIP5, EIF2B3, MID1, CCDC148, KCNN2, ANO5, C1GALT1, NOL7, ITPRID2, LYRM4, DCLK1, TSPAN12, SNX7, PARD6G, SLC38A4, MTERF1, GALNT15, SH3RF2, ITGA2, NAA11, SPPL3, CHSY1, SCN9A, CDH5, ANXA3, RELT, GMPS, ART4, BTBD3, ZAP70, HEMK2, CCDC73, RHOJ, CPQ, RAD54B, HMCN1, UTP25, CTSC, GDA, GXYLT1, CHRNA1, TBC1D19, CLIP4, SAXO1, SEL1L2, TNFSF4, KIF5B, ROS1, HYCC2, PIWIL4, PCDH9, FZD6, NAA30, ARID1B, GTF2A1L, CENPW, AGA, ALDH1A1, TIAM2, TRIM42, ROBO1, CD2AP, SRPK2, MYSM1, TMEM38B, DUSP22, CREBRF, PRG4, CERS3, KCMF1, FGF5, KCNJ13, FMNL2, TNFRSF19, SCRG1, ZNF407, VDAC1, TMBIM4, SEC63, TIGD2, C11orf91, SPRED2, NDUFA5, PPP3CB, RUNX1T1, BARHL2, TPBG, EVI5, ITGA1, BCL2A1, MED19, IFI16, PLA2R1, ARHGAP42, ALKBH8, ABCB4, THOC1, B4GALT5, HSD17B3, RPL10L, CYP26B1, HTR1F, ZCCHC9, TSC22D1, UXS1, SVIL, CYSLTR2, ADAMTS3, HDAC9, FST, PTGFR, TANC2, TPD52, ARAP2, EML6, FAM168A, KAT6B, SGPL1, BBS5, MS4A13, PRKD1, SHROOM3, GRIP1, VMP1, CLNS1A, GATA6, LRRD1, TUT7, FRZB, IPCEF1, GEN1, FABP5, MACF1, SPHKAP, DCTN6, PDZRN4, DROSHA, CCN3, SPAG17, CABYR, COL25A1, CTNNA1, SPMIP2, TMEM207, ZXDB, SAMHD1, XIRP2, TGS1, UVRAG, ASZ1, SIRT5, LNX2, BCAR1, CAMKMT, SEMA3E, GBE1, LRP6, TNKS, ANTXR2, MGAT4C, MTMR6, C3orf70, PRDM1, MLPH, CD83, SPIDR, LRRCC1, ACVR2A, GPR22, SACK1C, FASLG, SGK3, CSRP2, NCOA7, OXCT1, HERC3, ABCG8, RAB38, DISP1, TCF4, CAPZA2, RNF216, PCGF5, SCN2A, COL24A1, PTPN12, PHLPP1, ST6GAL1, PPFIBP1, GARNL3, ARID4A, TYW2, SAV1, PPP4R3C, HIPK2, PIK3R1, ZNF280D, PLSCR5, PPP1R3A, MAGEB16, DRAM1, TPX2, RNGTT, CFAP20DC, TES, OPRM1, PDE1A, UBAP2, SPCS3, ESRRG, ARRDC3, UNC80, WNK3, SLC40A1, ARL5A, TMEM161B, ATP10B, MAP1B, OR9G1, EFHB, CEP43, SLC16A4, FSHR, TLK1, C7, FHIT, HDDC2, NUCB2, FNTA, LMOD2, ZFPM2, CD247, NTRK2, SORCS1, RUNX1, TAC1, GRM3, CEP350, SSTR4, NPAS3, RFX8, DISC1, RAPGEF4, SOX5, SPRED1, CSNK1G3, RHOU, LPIN2, DKK2, ERCC6, RBM17, EFR3A, ORMDL3, GORAB, VTA1, SH3RF1, HECW2, ARHGAP15, ATAD2, PHLDB2, YWHAQ, HTR7, TMEM108, AIM2, NAV3, ADAMTSL3, SLC19A2, POU2F1, PDP1, LDHAL6B, ACVR1, COX7A2L, KIF2B, GRIA4, CSNK1G1, ST8SIA1, HAPSTR1, CLDN24, CCDC88A, MSC, OR7A5, ZFYVE16, TMEFF2, GALNTL6, DYNC2LI1, ANO10, SPAG9, NEGR1, CFHR4, AKT3, ABCB10, KCNE2, GABRA2, UNC5C, PELI1, PIR, SLMAP, POU5F2, ATL2, ATIC, STX8, ATG7, PARD3, SERPINE2, XRCC4, CSN3, SASH1, GPR161, TRAF3IP3, FAM107B, EPC2, RNF19A, SPRY2, STXBP6, NAALADL2, FOXP1, AIMP1, RNF13, GPATCH2, RASAL2, FAM120AOS, FAR2, PRTFDC1, OR2AE1, PLA2G4A, JPH1, ATPSCKMT, COL4A1, NAT8, SH2B2, ANKRD50, SIK3, NTN4, APLNR, YIPF4, BRAF, OSGIN2, CDYL, KCTD3, CDH19, STH, TRPM8, ATG4C, ANK2, ENDOD1, RPS6KA5, ZHX1, DOK1, NR3C1, RAB32, GOLGA6L2, STOML1, SSUH2, TBX22, SH2D1A, AKR1E2, PRRG4, NMI, KLHL24, LRRIQ3, FBH1, OR2S2, CSRNP1, ADAM12, CPEB4, FAM181B, ATXN7, RAD51B, CHST11, ABRA, SYTL2, CCL25, KRTAP19-1, LDLRAD1, MTHFD1L, BPTF, VSX2, TEKT3, TMEM47, DESI2, SCN7A, PPM1B, C8orf48, DUSP6, ARL4C, UBE2G1, GJC1, PIP4K2A, CLDN12, AKAP9, SULT1B1, ARL6IP6, STK24, PIK3CA, SVIP, MACROD2, MBOAT1, ECHDC3, ANXA1, SLC10A1, IL15, TEX35, SSX2IP, VPS8, TRPM3, KLLN, CD70, BTBD1, PRSS16, IL37, MROH9, GABRR3, PLD1, GSTM5, SPX, C4BPA, TMEM196, EYA1, CTTNBP2, SYT1, SNX24, LOXL2, CDH17, IL22RA2, SHH, CNOT6, COPS8, TNC, PON3, YTHDF3, LYST, ATP5PF, DCAF1, CA8, ZNF365, LAMC1, KRR1, GMPR, POLR3B, NT5DC3, MLIP, FAM133B, INPP4B, PLEKHF2, CSRNP3, SETMAR, CBFB, RNF125, SPDYA, FAM76B, ATXN7L3B, CKMT2, CD226, TMCC2, GRIN3A, VPS13B, OXR1, DNAH14, PRRC1, HECTD1, PHOX2A, NBEA, PUM2, MGLL, MYRIP, NPHP4, AARS2, CLCN3, TUBD1, NAV2, GC, MARCHF3, PRKAR1A, COL13A1, TOGARAM1, UTP20, SCN11A, BEND3, TRAK2, TAAR1, FNBP4, C10orf67, KHDRBS3, MAP2, AK2, FZD1, HTR1B, MCM10, CEACAM1, FRMD5, RSPO2, FAM13C, MRPS28, PLEKHA5, NPR3, SEC14L1, THADA, LRRC4C, GALNT1, HECTD2, CHD9NB, STMND1, KDM4C, PTPRO, CFAP210, NSMAF, FLRT3, AACS, FAT4, DDX53, EOGT, THSD7B, LYPLAL1, MYF6, SYNPR, GOLM2, P2RY1, KCNH8, UTRN, SNX13, APOA1, JARID2, SLC16A9, STAU2, FBXO11, PREP, ST3GAL6, ADGRG6, MIMS1, SLC44A1, ASPN, MME, CXCL8, FGF14, AHR, NCF2, IL36R, DNAI7, LNPK, MRPL33, ARHGEF26, PPP1R9A, MFSD6, LCP1, FMN2, UGP2, USF3, BRINP3, LRIG3, NDST4, COL4A6, ATF7IP, NUBPL, SOAT1, NID2, HIVEP2, ZCCHC7, TECRL, CAP2, CYRIB, EXOC6B, ASB17, DACH1, TEX2, KRTAP24-1, ZBTB10, SPATA22, LAMA2, PTPRM, PPP2R5E, MLLT3, WDFY1, RNF144A, RFC5, TYR, TRIQK, IRX6, TMEM60, ZC3H12C, AKAP6, CPOX, DLC1, PHLDA1, ALX1, CAAP1, TSEN2, CCDC152, LRRFIP2, ZSCAN21, SOX4, ZFHX4, PF4, NDUFV2, RDH14, TRIB1, NRP2, SLC37A2, COL21A1, FDFT1, TYW5, CDH18, PDE4B, NAMPT, STK38L, FIS1, CLASP2, GOSR1, DAG1, UGT8, GLS, OTOR, OTOGL, CADPS, BCAT1, POP5, FGD4, STRADB, EPHA6, RGS1, GTF2F2, PTHLH, ZNF827, SREK1, CACNA2D1, ELOVL5, SLIT2, HDAC8, TSPAN7, CCDC7, GADD45A, TNS4, MMP8, SEMA3A, RALGAPA2, TNIP3, NRXN1, ZNF462, RASSF9, PDZD8, IL7, PKD2L2, PDLIM5, TRIM37, DOP1A, PPTC7, COL6A3, DPP4, TASP1, PDK4, CADM1, SLC35F1, SUCO, IQUB, PID1, IFI44L, PPM1L, BBS12, IAPP, SOCS2, DCN, KNOP1, SLAMF1, GBA3, CEP135, RPE65, CAPNS2, CTHRC1, PLEKHM3, THG1L, BTF3L4, PCSK2, XCR1, MTRR, SLC25A40, FNDC3A, AAMDC, HMGXB3, DENND1B, KCNIP4, PTPRC, LEF1, SORBS2, QPCT, PLSCR1, HTD2, OSTN, PDE7B, RASSF3, LIMA1, EIF3E, LRRC75A, ETV1, RIMS2, NRP1, RNF43, HAAO, EBLN2, DOCK10, INCENP, ARID3B, FBXO28, ETV5, SRGAP1, GARRE1, PDHA2, SCG2, BMP5, TMPRSS11B, MCTP1, PLPP4, CD96, ATOX1, AGGF1, COL10A1, ENKUR, NGF, RFPL4B, ACSL3, MSH4, CTSO, G3BP2, PDGFC, MMP16, PRKACB, MYH15, TNFSF18, LRP12, SOX2, DNAJA4, BPNT2, LIMD1, ZC3H11B, ZNF860, QTMAN, CHAC2, KATNBL1, TULP1, WNT2, COBLL1, TOMM7, EPS15, CHIC2, SCYL3, MOSMO, EDIL3, SLC1A3, MFN1, RGS17, MAP3K9, TMTC2, PPIG, CAPZA1, B3GNT2, CNTN6, ANXA2, NUDT9, RGS20, GABRB1, ABI3BP, RGS21, SMAD2, FAM47E, RAB11A, MAPKAPK2, COL5A2, PLCL2, FGF12, SPINK5, TBX15, OGFRL1, SPEF2, PROK2, PDZRN3, BBS10, SMIM30, ACP7, SDCBP, LIMCH1, KYAT3, GPM6A, MS4A2, PPP2R1B, ANO3, MDH1, DAOA, RASSF10, SCYL2, MAST2, LRP1B, OVCH1, ZFAND5, CEMIP2, COPS2, ARHGAP12, PDE8A, PDE4D, GPHN, RARB, ERVFRD-1, GABRB2, ZCCHC8, SLC25A13, SCARB2, ST7, MDGA1, ZNF385B, DACT1, PGM2L1, NRG1, PSAT1, MTUS1, FGF7, SLC10A6, PALS1, NCOA1, ANKS1B, MTX2, SERTAD4, FHL2, USP34, CRPPA, FAM177A1, ALDH3B2, ETNPPL, LONRF2, SUMF1, SH3BP5, CLDN8, POU1F1, PTX3, MEGF9, SLC1A4, ANXA5, DENND1A, ASB7, NEUROD1, MYPN, HAS2, MEPE, CEP128, CYB561, ATOH1, SLC4A4, CEP57L1, ATP6V0A4, PTPRZ1, LHFPL2, ZNF592, CHN1, DDX42, FOXP2, RNF20, COLEC10, PI4K2A, ASXL2, SYDE2, ELP4, SATB1, RTP3, DCLRE1C, ZNF608, CSRNP2, DYNC1I1, LDB2, ABI1, ZNF697, GCA, ADGRL2
